Source: Rummagene, which extracts columns of genes from supplementary tables. Genes are given as human symbols even where the study used another organism, and not in the table's order.

Genes (245): AARS2, ABL2, ACTA1, ADAM17, AGXT2, AK5, ALKBH4, ANGPT1, ANKRD2, APOBEC1, ARRB2, ASIC1, ATP6V0B, BAD, BBC3, BCCIP, BCL2, BCL9L, BCO1, BLOC1S2, BMP4, C6, CAPN2, CARTPT, CASP3, CCKAR, CCL19, CCNF, CCNT1, CCNT2, CD177, CHRNA9, CLDN1, CNTN2, CPNE1, CUL4A, CYP26C1, DNAJC27, DNM3, DSCC1, EDEM2, EHF, ELOVL6, EPCAM, FADD, FAM162A, FAM32A, FBXO4, FFAR3, FGF20, FGF22, FTO, FZD3, FZD9, GATA2, GCNT3, GFPT2, GHRL, GIT1, GLRA2, GMFG, GNAI2, GPR17, GPR37L1, GPX8, GRB10, GRIK5, GRIN1, GTPBP2, HDAC2, HELLS, HNRNPAB, HP1BP3, HRH4, HS6ST3, HYAL1, IFIT1, IFNA6, IFNL1, IFT54, IL12RB1, IL17RC, IL20, INHA, INHBA, INHBE, INO80, ISG15, ITGB1BP1, ITPKA, KCNA5, KIAA0753, KIR2DL1, KITLG, KNL1, KRTAP12-3, LACRT, LMNA, LNPK, MAP2K5, MAPK1, MCM9, MCPH1, MED1, MEF2C, MEIS2, METTL3, MFN2, MLXIPL, MMP2, MMP9, MRPL19, MRPS2, MRTO4, MST1R, MSX1, MUS81, MX1, MYBPC1, MYC, NANOS1, NCAM1, NDFIP2, NDUFB7, NEURL1, NFATC2, NPAS2, NPTN, NR2F1, NTN1, ONECUT1, OPHN1, OR10A4, OR10K2, OR9G4, OSTM1, P2RY1, P2RY6, PARL, PCBP4, PCDHA7, PDE4D, PDK3, PECAM1, PECR, PGR, PHPT1, PHYH, PIGM, PIK3CB, PIK3CG, PINK1, PLA2G2F, PLET1, POU4F2, PPP1R14C, PRAMEF33, PRAMEF6, PRKAA2, PRKRA, PSEN1, PSMD4, PTGER2, PTGER3, PTPRJ, RAB36, RAD17, RAP1B, RASGRP3, RASSF2, RBBP7, RBPMS2, RC3H2, REG1A, RFC5, RGN, RIF1, RIPK1, RMND5A, RNF14, RORC, RPS9, RSPO3, RSU1, S100A12, SAA1, SCARB2, SCIMP, SDC2, SEC14L1, SELE, SERPINE2, SERPINI1, SFTPD, SHC1, SHH, SIX6, SLA2, SLC1A6, SLC4A9, SLC6A15, SLC9A4, SMAD3, SMAD4, SMARCAD1, SNAP29, SOD2, SOX17, SOX4, SPANXA1, SPI1, SPINT4, SRC, SRGAP2C, SRPX2, SRR, ST8SIA4, STIM1, SYCP3, SYT4, TCP11, TEC, TESC, TFRC, TGFB1, TGFBR1, THY1, TIAL1, TLR4, TNF, TNFRSF18, TNNT2, TOMM7, TRPC5, TRPM2, TTN, TULP1, TWIST1, UFM1, USP48, WASHC5, WDFY1, WFDC1, WNT10A, ZNF655
Column: bt-30-1-98-supple2.xlsx-GO_BP-Unnamed_533

Genes (236): A4GALT, ABCB4, ADAM15, ADAM17, ADTRP, AKAP6, AKR1C8, ALG8, ANG, ANKRD2, ANXA1, APP, ARF1, ARHGAP1, ARSB, ATOH8, ATP5MGL, BBS2, BCAN, BLK, BMP2, BMPR1A, BNIP3L, BRCA1, C1QA, C5AR1, CALML5, CARD14, CCL20, CCNB1, CCNJ, CDC20, CDT1, CEACAM1, CELSR1, CEP350, CIDEB, CLMN, CLPSL1, CRCP, CXCL10, CYP26B1, DDX39B, DDX56, DEFB131A, DLL4, DNAJC3, DRGX, DYNLRB1, EMSY, EPB41L4A, ERC2, ETV3L, FBXL17, FBXO31, FBXO7, FGF18, FGF21, FOXB1, GADD45B, GATA3, GBA1, GLDN, GLRB, GNAS, GNL3, GOLGA6C, GPRC5A, GRB14, GRIN1, GRIN2A, HDAC8, HES5, HNRNPD, HOXA9, IFNA7, IGF2, IL13, ILDR1, INHBA, INO80, IRAK4, ITSN2, JAK2, KCNG2, KCNQ4, KDM5D, KIR2DL2, KLF4, KRTAP12-4, LAMA1, LDHAL6B, LOX, LRRC26, MAFB, MAGI2, MAOB, MAP3K5, MAPK7, MBOAT7, MCM8, MEN1, MIF, MMP7, MNAT1, MORF4L2, MSX1, MSX2, MX2, MYBPC2, NABP2, NANOS2, NCAM2, NCK2, NCKAP1L, NCOR1, NDUFB8, NFE2L2, NKX2-1, NPBWR2, NPC1, NPTN, NUP214, NUP54, NUPR1, OGDH, OR10K1, OTOGL, OTX1, OXA1L, P2RX6, P2RY2, PAM, PARP11, PAX7, PCDHA6, PDGFB, PDGFRB, PDK4, PDP2, PEBP1, PGAP3, PHLDB2, PHOX2B, PIH1D1, PIK3CG, PIK3R2, PITX1, PLA2G1B, PMPCB, POU4F2, PPBP, PRAMEF19, PRKACA, PRKAR1B, PRMT9, PSMD1, PSMD5, PTBP1, PTGER3, PTPN1, PTPRS, PYCARD, RAB3D, RAD21, RARA, RB1CC1, RBBP8, RCN3, RELA, RESF1, REST, RGCC, RGR, RIOK3, RPL10, RPL26L1, RPS10, RTCB, RTEL1, RTP3, RYR2, S100A13, SAMD9, SAPCD2, SDCBP, SENP6, SERPINE3, SERPINI1, SH3RF3, SHH, SKIC8, SLAMF1, SLAMF8, SLC25A18, SLC39A10, SLC39A4, SLC39A5, SLC6A1, SLC6A16, SLIT2, SMAD7, SMURF2, SOX8, SP100, SPRY4, SRD5A1, STXBP1, TARBP2, TESK1, TGFB1, TGFB2, TGFB3, TGFBR2, THY1, TIAM1, TLR8, TMEM102, TMEM38B, TMEM80, TNFSF4, TNNT3, TP53, TP63, TRAF4, TRIM39, TRPC6, TRPV4, TRPV6, TUBG1, TXNRD1, UBAC2, VASH2, VPS25, VPS28, ZDHHC23
Column: bt-30-1-98-supple2.xlsx-GO_BP-Unnamed_534

Genes (242): ABCC8, ACER2, ACTN2, ADA2, AICDA, ANGPT1, ANKRD17, APOB, APPL1, ARHGAP44, ARHGEF10, ARID1A, ARMC1, ASIC4, ATP2C1, ATP5F1A, ATP6V1H, BARHL2, BBS4, BCL2L1, BDNF, BMP10, BMPR2, BRCA1, C1QBP, CACNA1H, CACNA2D4, CALCA, CAPN3, CARD11, CARNS1, CCDC88A, CCL21, CCNG1, CCR2, CD200R1L, CD274, CD3D, CDC50A, CHD7, COL14A1, COPS7A, CRBN, CTSA, CUL3, CXCL12, DBNL, DEDD, DEFB103A, DNAJC6, DYNLT2B, ECRG4, EHMT1, EIF5A2, ELFN1, ELMO2, ESPN, FA2H, FAM162A, FBXL19, FBXO5, FFAR2, FGF16, FGF20, FMN2, FNBP1L, FSD1, G6PC3, GAK, GAPDHS, GAREM1, GBA1, GBX1, GFPT1, GLS, GNAT2, GPR21, GRIK1, GRIN2A, GRIN2B, H1-6, H2BC11, HAVCR2, HES2, HNRNPK, HP, HPS6, HSD3B7, HSP90B1, IFNA8, IGFBP1, IHH, IL15, INHBB, INPP5D, ITGA8, JPH3, JUP, KAT2A, KCNE2, KCNIP3, KIR2DL3, KRTAP10-12, LASP1, LOXL1, MAFG, MALRD1, MAP10, MAP1B, MAP3K6, MAPKAP1, MDC1, MEF2C, MEOX1, MINK1, MITF, MMP14, MOS, MPC1, MSX2, MT3, MYBPC3, MYD88, MYDGF, MYO1G, NALF1, NCK1, NCK2, NCOR2, NDUFB9, NECTIN2, NFKB1, NHERF1, NKX2-8, NLRC4, NOX1, NPEPPS, NPHP3, NPM1, NR1H2, NRARP, NUP107, OR10A4, OR6C6, OR6Y1, OTUD4, P2RX7, P2RY4, PAK3, PAPPA, PAPSS2, PARVG, PCDHA5, PDGFA, PEA15, PHB1, PIN1, PITX2, PKD1, PLA2G4A, PNLIP, POGLUT2, POU4F1, PPARD, PPP2R3C, PPP3CA, PRAMEF20, PRDX6, PRKCZ, PRNP, PSMD2, PTPN2, RAB34, RAB8A, RAD23A, RAPGEF1, RAPGEF2, RARB, RBL1, REN, RFPL1, RHO, RNF10, RPS11, RPS14, RTN4R, S100P, SART1, SCARB2, SCT, SERPINF1, SESTD1, SHC1, SHCBP1L, SIAH2, SLC16A1, SLC1A3, SLC25A2, SLC6A2, SLIT2, SMAD1, SOS1, SOX8, SPOPL, SPRN, SPTBN1, SREBF1, SSC5D, STK36, STXBP1, TACSTD2, TAF9, TAF9B, TBXA2R, TCIM, TGFB1, TGFB2, TGFBR1, TGFBR3, THBS1, TIAM1, TIMP2, TLE6, TLR3, TNF, TNKS2, TOPAZ1, TP73, TPCN1, TPTE2, TRABD2B, TRPC7, TRPM2, UBR5, UFM1, WASHC5, WASL, WDR62, XAB2, ZFHX3, ZNF580, ZNF706
Column: bt-30-1-98-supple2.xlsx-GO_BP-Unnamed_535

Genes (239): ABR, ACO2, ADIPOQ, AFDN, ANGPTL3, ANKRD1, APOBEC1, APOC1, ARHGAP4, ARPC5L, ARRB1, ATP6V1G2, AXIN1, B3GNT7, BAG4, BBS1, BCL11B, BCL6, BIRC7, CACNA1G, CACTIN, CCL1, CCL22, CCNG2, CCR2, CD209, CD3E, CD44, CD74, CDC20, CDK1, CDKL1, CFP, CHCHD3, CLRN1, CNEP1R1, CPNE6, CUBN, CUL2, CXCR3, DAZ4, DHRS11, DISP1, DNAJB13, DOCK5, DYSF, EGFL7, ELOVL6, ENPP1, EPHA10, ERAL1, FGF21, FNDC4, FOXP1, FOXP3, GATA4, GBA1, GBX2, GC, GCG, GCM1, GFRAL, GGNBP2, GGT1, GIGYF2, GLRX, GNB1, GOLGA7B, GORASP1, GPER1, GRID2, GRIK2, GRIN2B, GRK1, GRK5, GRM5, H2AX, HACL1, HAUS3, HNRNPU, HPRT1, HSD17B12, HYAL2, IFNA10, IFNAR2, IGFBP2, IL17A, IL1B, INS, IQGAP1, IRAK1, KCNAB3, KDM6A, KIF20B, KIF3B, KIR2DL4, KRT16, LCK, LIME1, LRRC61, LYPD8, MAP2K1, MAP6, MARF1, MAVS, MBL2, MELTF, MEN1, MEOX2, MFN2, MICAL1, MPL, MRE11, MT3, MYC, MYH3, MYO1C, MYOCD, MYOG, NCF1, NDN, NDUFB10, NEK11, NEUROG3, NFKBIA, NKX2-1, NOD2, NOX1, NOX4, NPY5R, NR2E1, NRG1, NXT2, OR4K3, OR6K3, OSTN, P2RY6, PAF1, PAFAH1B1, PAK1, PAK6, PARN, PCDHA4, PCOLCE2, PDGFB, PDGFRB, PDK2, PFKM, PHEX, PIM3, PIP5K1A, PITX3, PKD2, PKHD1, PLA2G5, PLA2G6, PNLIPRP2, POU4F2, PPARG, PPAT, PPIA, PRAMEF7, PRDM14, PRDM9, PRELID1, PRKACA, PROK1, PROS1, PRPF4, PSMA1, PSMD3, PSMD7, PTGER4, PTPN6, PYCR3, RAD23B, RALGPS1, RARG, RBL2, RET, RETN, RHBDD3, RHOJ, RIOK2, RPS12, RPS27A, RSPO1, S100A8, SAFB2, SCO2, SERPINB3, SFRP1, SLC30A10, SLC38A7, SLC4A11, SLC6A4, SLF2, SMAD2, SMO, SOS2, SRC, SREBF1, SRPK1, SUPT6H, SYT7, SYVN1, TBX2, TCTN2, TGFBI, TGFBR1, THBS3, THBS4, THY1, TLR1, TMEM102, TMEM106B, TMF1, TNFAIP6, TNRC6C, TPGS1, TPM1, TRAF2, TRIM15, TTPA, TXK, UBAP1, UBE2J1, UNC119, USP17L2, USP46, VAMP2, VEGFA, WNT3A, WNT5B, WRAP53, ZC3H12D, ZC3H8, ZCCHC4, ZNF335
Column: bt-30-1-98-supple2.xlsx-GO_BP-Unnamed_536

Genes (233): ACP4, ACVR2A, ACVRL1, AGO2, AIRE, ALDH7A1, ALG12, ALKAL2, AMFR, ANK2, ANPEP, APOD, APPL1, AQR, ARHGAP25, ARHGEF16, ARID4A, ATF7IP, ATP6V1A, B4GALT6, BACH1, BAG3, BAP1, BFAR, BLK, BMP2, BMP5, BMP7, BRCA2, BTG4, C5AR1, C7, CACNA2D2, CALM1, CALY, CAMK2A, CASP3, CASP8, CCDC22, CCL23, CCL3, CCND1, CD3G, CD47, CD81, CDC73, CEACAM1, CENPS, CHRNA9, CTDSPL2, CUL1, CUL4B, CXCL1, CXCL9, DECR2, DMRTA2, DPM3, DUOX2, DUSP22, DYNAP, EDA2R, ELP3, ENPP3, ENPP7, EZR, FGF21, FLVCR1, FMN2, FOXN1, FOXO4, FOXP1, FZD4, GATA6, GBA1, GBP1, GCDH, GCG, GHRL, GNAI2, GNB3, GPR150, GRB2, GRHL2, GRINA, H1-1, HHEX, HSD17B8, HSPA14, IDH1, IFIH1, IFNA13, IFNB1, IGFBP5, IL18, IL1RAP, INPP5D, IRAK2, JADE1, KDM4A, KIR2DS1, LAMA1, LAT, LCK, LEF1, LEPROT, LETM1, LHX4, LMO4, LOXL2, LPCAT2, LRRN3, LYZL6, MAD2L1, MAP2K5, MAPT, MC3R, MCHR1, MCTP2, MEF2C, MET, METTL14, MFN2, MINDY2, MLST8, MPO, MRPS35, MST1R, MUL1, MUSK, MYH6, NAIP, NANOS1, NDUFC1, NEK5, NEURL1, NEUROD2, NFKBIE, NIBAN2, NR2E1, NRG1, NRP2, NTF3, NUBP1, NUPR1, OR10J4, OR4N4, OR6C6, P2RX6, P2RY11, PAF1, PAK1, PAN3, PAX5, PCDHA3, PDK4, PFKL, PGLYRP1, PIM1, PKD1, PKM, PLA2G1B, PLA2G6, PLAG1, PLK1, PLOD1, PPP1R1B, PPT2, PRAMEF25, PRDX2, PRKD2, PRKN, PRPF19, PRPF3, PRPSAP1, PSMA2, PSMD4, PSMD8, PTGFR, PTPN11, PWP2, PYCARD, RAB14, RAB22A, RAD51, RAPGEF2, RASAL3, RCC2, RERE, RGS2, RHOA, RNF125, RP1L1, RPS13, RPTOR, RREB1, S100A9, SAMD5, SAV1, SELENOK, SERPINF1, SHH, SKP1, SLC30A6, SLC6A9, SMAD3, SOX4, SRI, SST, STEAP3, SYNDIG1, SYT4, SYTL2, TBX5, TET1, TGFBR2, TIAL1, TIAM1, TIMELESS, TLR2, TLX1, TMEM108, TMEM250, TNFRSF1B, TNP1, TNR, TRADD, TRPM2, TSC1, TSLP, VAMP7, VASP, ZBTB7B, ZGPAT
Column: bt-30-1-98-supple2.xlsx-GO_BP-Unnamed_537

Genes (239): ACOX1, ADGRD1, ADIPOR2, ALKAL1, AMBP, ANKRD1, ARF1, ARL6, ASAH2B, ASIC2, ASNS, ATP5MC2, ATP6V0A1, ATP6V1B1, B4GALT5, BBS2, BCL11A, BMPR1A, BOK, BRDT, BRSK2, C15orf62, C1QBP, C3, C8A, CACNA2D3, CALCA, CARD9, CCL24, CCL3, CCL5, CCND1, CCNL1, CD19, CD247, CD53, CDC34, CDC5L, CELF4, CEP76, CEP97, CHMP4A, CHST11, CIITA, CITED1, CUL4A, CXCL17, CXCL2, DKKL1, DLL1, DMAP1, DOCK4, ENPP1, EXOG, FBXO4, FIBP, FUZ, FZD7, GBP1, GCG, GCLM, GGA1, GGT1, GGTA1, GLI1, GNAO1, GNG3, GPR22, GPR27, GRB2, GRIK3, GRIK5, GRK6, GRM1, GRN, GTSE1, HAO1, HAS1, HAUS6, HCN1, HIC1, HNF1B, IDE, IDI1, IFI16, IFNA14, IFRD1, IL1RN, IL36B, IL38, ILK, INPP5K, INSIG1, IRF1, IRGM, ITCH, KALRN, KCNK6, KIF2A, KIR3DL1, KLF11, KRT17, LACRT, LATS2, LCN1, LHX6, LRP4, MACROH2A1, MAP3K13, MCOLN3, MECP2, MED1, MEN1, MGST1, MLLT6, MMP9, MT3, MYH6, MYH9, MYOZ1, MZB1, NALF1, NBN, NCAM1, NDUFC2, NEDD4, NETO1, NEUROD6, NF1, NHERF1, NKX2-2, NR2E1, NR4A3, NRP1, NTF4, NTN1, OPN1LW, OR11L1, OR2Z1, OXA1L, PAK3, PAX2, PCDHA2, PCLAF, PCNA, PDGFRA, PEBP1, PGAM1, PINK1, PIP4K2B, PKD2, PKNOX1, PLA2G10, PLA2G2A, PLCG2, PLOD2, POLDIP2, PPARG, PPIA, PPP2CA, PRKCB, PRKN, PRKX, PRPSAP2, PSMA3, PSMD9, PTGIR, PTPRC, PTTG1, PURA, RAB1A, RAB37, RAD51C, RAPGEF2, RASSF2, RBM15, RGMB, RGS3, RNASEL, ROBO1, RP1, RPS14, RSL24D1, RXRA, S100A10, SHOX2, SKI, SKIC8, SLAMF1, SLC12A5, SLC22A13, SLC35F6, SLC39A4, SLC8A2, SLITRK6, SMAD3, SMAD4, SMOC2, SOS1, SPAG11A, SPOPL, SREBF1, SSTR1, SUN3, SUSD4, SYK, TAF7, TAX1BP3, TCAP, TEC, TGM2, TIGAR, TLL2, TLR3, TLX2, TMEM181, TMEM8B, TNFRSF25, TNFSF11, TNP2, TNR, TOR4A, TP73, TRAK2, TRPA1, TSC1, TSPAN8, TTBK1, TTN, UPK3A, UQCC3, VCL, VIL1, VLDLR, VPS35, WAC, WDR76, ZMIZ1, ZNF830
Column: bt-30-1-98-supple2.xlsx-GO_BP-Unnamed_538

Genes (237): ABCE1, ACSL5, ADIPOQ, ANKRD53, APEH, APOC2, ARHGAP32, ARHGAP40, ARHGAP5, ARHGEF6, ARHGEF7, ARNT, ATM, ATP6V1B2, AURKA, B4GALT1, BAD, BCL2, BMP4, BMP6, BRSK2, C8B, CASP1, CASS4, CCDC69, CCL19, CCL25, CCNJL, CCR2, CD320, CD4, CD58, CDK1, CDK5RAP2, CERS4, CHCHD10, CHD7, CHTOP, CLTRN, CMTM6, CRB2, CUBN, CUL3, CXCL3, DACT1, DGKI, DLL1, EIF2AK4, EPHA10, ESYT2, EZR, FGF23, FKRP, FOXL2, GADL1, GBA1, GCGR, GCH1, GCNT2, GDF1, GFRA4, GLI2, GNL3, GOSR2, GOT1, GOT2, GPER1, GRB2, GRB7, GSTO1, HAS2, HHEX, HIRA, HIVEP1, HMBOX1, HOXA1, IDO1, IDS, IFNA16, IFNG, IGFBP7, IL2, IL37, INPP5J, IRF3, KAT2A, KAT2B, KCNG4, KIF11, KIR3DL2, KLF15, KLF7, KMT5B, KRTAP5-1, LGI1, LOXL3, LTB4R2, MAP3K14, MAP3K15, MAP3K4, MAPK1, MAPK12, MED1, MET, MGST2, MIF, MITF, MMP14, MSX1, MTCP1, MYH10, MYO1C, NCF2, NDE1, NDST3, NDUFS1, NFATC1, NKX2-1, NKX3-1, NR1H4, NR1I3, NSG1, NTRK1, OPN1SW, OR10H5, OR2L8, P2RY12, P4HA1, P4HTM, PAX4, PCDHA1, PDPK1, PDX1, PENK, PFN4, PGM1, PHC3, PHPT1, PIGS, PIWIL1, PLA2G5, PLA2G6, PLCD1, PLN, PLP1, PLXNA1, PNPLA2, POMK, PON1, PPP1R37, PPP1R9B, PPP2R1A, PPP3CA, PRAM1, PRKAG3, PRKCD, PRKN, PRKRA, PRL, PRLHR, PSMA4, PTPRS, RAB14, RAC1, RAD51B, RB1CC1, RDX, RETNLB, REXO4, RGS4, RIMS2, RNF31, RNF8, RPS15, RRM2B, S100A1, S100A14, SCAF11, SCN3B, SELENOP, SERPINA5, SERPINE1, SF3B6, SFPQ, SHC3, SIAH1, SKIL, SKP2, SLC25A11, SLC25A4, SLC8A3, SMAD4, SMAD5, SMURF1, SNAI2, SNCA, SNX25, SNX33, SOX4, SPIRE1, SREBF2, SSTR2, STX17, SYT1, SYT17, SYT8, TACO1, TBCD, TBK1, TFPI, THBS1, TLR4, TM4SF4, TMED5, TMEM14A, TMF1, TNR, TOP2B, TP53INP2, TRAF6, TRPC5, TRPM1, TRPM4, TSC2, TSPY1, TUBB2B, UBE2S, UBE2Z, URI1, VANGL1, VDR, VTN, WDR1, WDR48, WIPF3, WWTR1, ZC3H12A
Column: bt-30-1-98-supple2.xlsx-GO_BP-Unnamed_539

Genes (236): AATF, ACER2, ACOX1, ACP3, ACTG1, ADGRB1, AGO1, AHI1, ALDH1A2, ALKAL2, ANXA8, APOC2, APOC3, APOE, ARHGAP6, ARHGEF5, ARRB2, ASCL1, ATG5, ATM, ATOH1, ATP6V0C, ATP8A2, AURKC, AVP, BBS4, BMP2, BRD7, C3AR1, C7, C8G, CALM1, CAMK2N2, CASP9, CATIP, CBX8, CCN1, CD200, CD34, CD59, CDC5L, CDK1, CUL2, CX3CL1, CXCL6, CXCL9, DRG1, DTNBP1, DUOX2, EMC10, EPHA6, FA2H, FBXL12, FER1L6, FFAR3, FGF21, FOXP1, FXR1, FZR1, GCG, GCH1, GCHFR, GDF6, GGPS1, GGT7, GHRL, GLI3, GPER1, GPM6A, GPR12, GRB10, GRIK4, GSK3A, HDAC2, HIF1A, HIPK2, HMGB1, HOXA2, HRG, HSBP1L1, IDUA, IFNA17, IFNGR1, IL21, IL2RA, IL36A, INF2, INHBA, IRF4, ISL2, IST1, ITGA6, KCNB2, KIFC1, KIT, KL, KLHL13, KRTAP5-3, LARGE1, LDLRAP1, LHX5, LRP2, LRRC8C, LRSAM1, LTK, MBD3, MED1, MELTF, MET, MICB, MMP9, MSX2, MUS81, MUSK, MYH11, MYO1E, NFATC2, NFKB1, NFKBID, NFKBIZ, NKX6-1, NPFF, NR1H4, NR6A1, NSFL1C, NTRK2, NUP155, OFD1, OR2AK2, OR2L13, OTUD4, P4HB, PAM, PAX6, PCSK1, PHLDA2, PKD2L1, PLAC8, PLCG1, PLP1, PLXNA2, PML, PON2, PRELID1, PRKACA, PRKAG3, PRKCA, PRKCE, PRNP, PROP1, PSEN1, PSMA5, PSMD10, PSMD5, PTEN, PTH, PVR, PYCARD, RAB11FIP1, RAB23, RAC2, RAD51D, RARA, RDX, RFX3, RIF1, RIPK1, RIPOR2, RIT2, RNASEH2B, RNF146, RPA1, RPS15A, RPS6KA2, RRN3, RUNX2, SALL2, SDCBP, SERPINA1, SERPINB3, SFN, SGIP1, SHANK3, SHC3, SLC11A1, SLC12A4, SLC25A1, SLC39A9, SMAD6, SMG8, SNAI1, SOD1, SP1, SPHK1, SRC, SRD5A3, SSTR3, SSTR5, STK39, STOX2, STRADA, STX7, STXBP6, SUFU, SYT4, TBC1D22A, TBX6, TET1, TGFB1, THY1, TIFA, TIGAR, TIPRL, TMSB4X, TNFAIP6, TNFRSF17, TNMD, TNR, TRAPPC12, TRAT1, TRIP13, TRPC5, TRPC6, TRPV1, TSHR, TWIST1, UBE2Z, ULK1, ULK3, UNC5A, VEGFA, VIM, VPS18, WAS, YBX2, YTHDC1
Column: bt-30-1-98-supple2.xlsx-GO_BP-Unnamed_540

Genes (236): ABR, ACP5, ADIPOQ, AICDA, ANP32A, AP5Z1, APLN, APOC1, APP, APPL2, ARHGEF28, ATG5, ATP6V1C1, ATP7A, ATP8A2, ATRAID, AVPI1, AXIN1, BCAP29, BCL2L1, BIN1, BMP4, BRSK1, BTG1, BUB1, C1QBP, C9, CACNA2D4, CACNG5, CAPRIN1, CAPZA3, CARD18, CASP8, CASTOR2, CCL1, CCNT1, CD63, CDC42SE1, CDON, CEP63, CMPK1, COMMD9, COPS4, CPNE3, CRADD, CUL1, CUL7, CXCL11, CXCL9, DAZ3, DCUN1D2, DERL2, DISC1, DPH3, EPHA6, ESRP1, EXOSC9, FASTKD4, FOSL1, FOXO4, GADD45B, GAL3ST4, GCC2, GCK, GDF2, GGT5, GPI, GRHL2, GRIK5, GSK3B, H4C15, HAMP, HAVCR2, HCN1, HES1, HEXB, HEYL, HIGD1A, HLA-DMB, HMGB2, HOXA3, HSD17B13, HSD17B8, IFNA21, IFNGR2, IFT54, IGSF10, IL21, IL33, IL36RN, IL4, INS, IRF4, IRF7, IRGM, KCNIP4, KIF25, KIRREL2, KLHL22, KLRB1, KMT2A, KRTAP5-4, LAMTOR1, LCP2, LEPR, LYN, MAK, MAST4, MBD3, MCPH1, MELTF, METTL3, MIF, MOB1B, MPP1, MT3, MYCBP, MYL2, MYOC, MYOZ1, NDUFS2, NEFM, NFATC3, NFKBIA, NIBAN2, NLGN4X, NME1, NOG, NOX4, NR0B2, NR1D2, NTRK3, NUPR1, ONECUT2, OR14A16, OR1A2, OR2L3, OR4K3, PAIP2, PAK5, PARL, PAX1, PCYT1B, PDCD2, PDPK1, PELI2, PFKFB1, PON3, PPID, PPP1R14A, PRKCG, PRNP, PROX1, PSMA6, PSMD7, PTGS2, RAD52, RAPGEF1, RARS1, RHEB, RIOK2, ROBO1, RPA2, RPS16, RRM2B, RSPO1, S100A11, S1PR5, SALL1, SDC1, SELL, SEMA5A, SERPINB6, SERPINF1, SERPINF2, SFRP1, SFTPD, SGCD, SGSM3, SHKBP1, SIX3, SIX4, SLC10A2, SLC12A8, SLC18A2, SLC24A3, SLC30A6, SLCO4A1, SLFN14, SLPI, SMAD7, SMARCC1, SNAI2, SOCS1, SOD1, SON, SP100, SPIN2B, SRPK2, SSTR4, STARD8, STX1A, SUN2, SUPT4H1, SYT5, SYT7, TBK1, TET2, TGFB2, TLR5, TMEM150C, TNP1, TNR, TP63, TP73, TRARG1, TRIM46, TRPC6, TRPM2, TSC1, TSLP, TTC19, TTPA, UCHL1, UHRF1, VDR, VEGFC, VPS4A, WAS, WFDC1, WFS1, WIPF1, XKR8, ZDHHC18, ZEB2, ZRANB1
Column: bt-30-1-98-supple2.xlsx-GO_BP-Unnamed_541

Genes (238): AACS, ADAM22, AGO1, AGRN, ALOXE3, ALX1, APOD, ARHGAP17, ASCL2, ATP5MC3, ATP6AP1, ATP6V0C, ATP6V1E1, AXIN2, B3GNT4, BAG4, BCAS3, BUB1B, C3AR1, CACNA2D3, CACNG4, CALM1, CASR, CCDC66, CCL2, CCL28, CCNB1, CD68, CD9, CDADC1, CDH1, CDK5RAP3, CEACAM1, CHRD, CHST2, CLDN1, CRPPA, CSRP3, CXCL5, CXCL9, DAZ2, DAZ4, DCLRE1A, DDRGK1, DISC1, DOK2, DST, DUOX2, DYNC1LI1, DYNLL1, E2F8, EDA2R, EFCAB7, EHF, ERRFI1, FIS1, FOXP3, FSCB, FZR1, GALP, GAS1, GCKR, GDF1, GNAI2, GON4L, GPLD1, GPR32, GPR35, GPX4, GRB14, GREM1, GRIA1, GRIN1, GRM4, GSN, HAO1, HAPLN2, HFE, HLA-DPA1, HMGA1, HNRNPLL, HNRNPM, HOXA4, HRK, HSPA1A, HTRA2, IBTK, IDE, IFI27, IFNAR2, IFNG, IFT172, IL4R, INPP5D, INPP5K, IPO13, IRS1, ITGA2, JPH4, KCNG4, KIF22, KLRC1, KNSTRN, KRTAP5-10, LEP, LGALS3, LRRC52, LXN, MACROH2A2, MAN2A1, MAP1A, MAPK8, MAPKAPK2, MIB1, MKS1, MLLT6, MMP2, MOSMO, MSH2, MUC1, MYO7A, MYOG, NDRG3, NDUFS3, NECTIN2, NEFH, NEK2, NFATC4, NFKBIL1, NHERF1, NMRK2, NNMT, NR4A3, NTSR1, OPLAH, OR2M2, OR4N4, PAIP2, PAK1, PAX2, PCSK5, PELI1, PGAM4, PGR, PIGL, PIP4K2C, PJA2, PLXNB1, PML, POR, PPM1D, PPP1R14B, PPP2CA, PPP2R5A, PRKCD, PSEN1, PSMA7, PSMD10, PSPC1, PTH1R, PTX3, RAB1A, RAB23, RAB3GAP2, RAB8B, RAPGEF1, RAPGEF5, RARA, RARRES2, RBBP5, RBPJ, RFPL1, RHBDF1, RNF149, ROCK2, RORA, RPA3, RPS17, RSAD2, RTN4RL2, RTP5, SAP30BP, SDC4, SH3BP5, SHC1, SKI, SKOR2, SLC11A1, SLC18A3, SLC25A4, SLC43A3, SLCO3A1, SLF1, SMARCC1, SMR3A, SOD2, SOS1, SPARC, SPDL1, SSTR5, STK3, STRA6, STX4, SUPT6H, TACR2, TGFB1, TGFB3, TMBIM1, TMED7, TMEM203, TNF, TNFSF18, TNP2, TREM2, TRIM44, TRPC5, TRPM2, TRPV1, TRPV5, TRPV6, TSPAN6, TSPY3, TTR, UBASH3B, UCHL5, UCP2, UNG, USP38, UTRN, VIT, VPS11, VWA1, WDR18, WIPF1, WIPF3, WNT1, WNT5A, ZEB2
Column: bt-30-1-98-supple2.xlsx-GO_BP-Unnamed_542

Genes (236): ABCB4, ACE2, ACVR1, ACVRL1, ADIPOQ, ALKAL2, ANAPC5, ANXA5, APOC4, APP, AR, ARHGAP11A, ARHGDIA, ARTN, ASIC4, ATP6V0A4, BAD, BAX, BBC3, BCL11B, BMP5, BOK, C5AR1, CALM2, CASR, CAV3, CCL2, CCL3, CCNT2, CCR10, CD38, CDYL, CEP41, CEP55, CHPF, CHST3, CKAP2, CLEC7A, CLIP3, COA8, DAZAP1, DDRGK1, DUSP22, EPC1, FBXO7, FBXW7, FGF19, FIS1, FOXH1, FOXO4, FRYL, FZD1, FZD3, GALNT7, GAS1, GAS2, GDF2, GHSR, GLRX, GNAS, GNL3, GOLT1B, GPC3, GPER1, GRB2, GRIA2, GRIN1, GRINA, GRM5, GSS, HAUS4, HLA-DPB1, HMX1, HOXA5, HSPA1B, HYCC1, IDS, IFNB1, IGBP1, IL6, ING4, INPP5K, INSM1, IRS2, ISY1, ITGA2B, ITGB1BP1, KAT2A, KCNB2, KCNQ5, KIF2A, KLRD1, KMT2A, KNL1, KPNB1, KRT18, LGALS13, LGALS9, LGR4, LMO4, LPCAT1, LRP8, MAGI2, MAP1B, MAP3K19, MAP3K20, MASTL, MICAL1, MLH1, MLLT6, MMP3, MRPL37, MT3, MYO10, MYO19, NANOS3, NBL1, NCOA1, NDC1, NDEL1, NDUFV1, NEFL, NEUROD1, NFE2L2, NLGN2, NLRC4, NONO, NOS1, NOX4, NR4A2, NUP93, OR2T33, PAX3, PCSK5, PDGFA, PGM2, PHB1, PHLDA2, PIGB, PIK3CA, PLA2G12B, PLXNA2, PLXNB3, POLR2G, PON1, PPP1R12A, PRKCE, PRKCH, PROK2, PRRX1, PSEN1, PSMD11, PSMD8, RAB5A, RB1, RBBP6, RBM3, RGN, RING1, RNF11, RNF111, ROCK2, RORC, RPE65, RPS18, SATB1, SAV1, SCG3, SCN3B, SDCBP, SEMA4A, SEMA4C, SERINC2, SERPINB9, SFRP2, SHANK1, SHISA8, SKIL, SLC12A5, SLC22A2, SLC26A4, SLCO1B3, SLFN11, SLIRP, SLPI, SMAD1, SNAI1, SNRK, SOX4, SPAG1, SPHK2, SPI1, SRPK3, SRSF11, STK4, SUMO2, SUPT6H, SUPV3L1, SYTL2, TCAF2, TEAD2, TERF1, TGFB2, TGFBR1, TLR9, TMBIM6, TMEM63A, TNFAIP3, TNFRSF21, TNFSF12, TNR, TOP2A, TREM2, TRIM37, TRPM2, TSC1, TSPY4, UBB, UBE2V2, UGGT1, UGT1A8, USF1, USP3, USP32, USP44, UTS2R, VEGFA, WAS, WDR48, WFS1, WNT11, WNT2, XCL1, XK, ZFP36L1, ZNF106
Column: bt-30-1-98-supple2.xlsx-GO_BP-Unnamed_543

Genes (234): AATF, ABCC8, ACE2, ADA2, ADGRE5, ALDH1A2, ANAPC7, AP3B1, APRT, AQP11, ARG1, ARHGEF11, ATF7IP, ATP6AP1, ATP7A, ATXN1, BCL6, BMP2, BNIP3, BRCA1, BTG1, C1GALT1, C5AR2, CACTIN, CARTPT, CBLN1, CCL3L1, CD274, CD34, CDK16, CDY2A, CEMIP, CEP290, CFAP157, CFC1B, CHST10, CIP2A, CPPED1, CUL5, CX3CL1, CXCL12, DBF4B, DDX21, DDX60, DEFA1B, DHDDS, DKK2, DUSP22, EFTUD2, ELL, ERRFI1, FBXO31, FETUB, FIG4, FOXA1, FOXO4, FZD4, GAK, GALNT14, GAS6, GBX1, GCNT2, GHRL, GM2A, GNG2, GOLGA4, GPER1, GPM6B, GPR15, GPR33, GRB10, GREM1, GRID1, GRIN2A, GSK3A, GSTP1, HHIP, HLA-E, HOXA7, HSP90B1, HSPA6, HTR3E, IDUA, IFNG, IGF1, IL38, IL6R, INSR, IQCB1, IRAK4, ISL1, ITGA4, KCNK6, KCTD9, KIRREL3, KISS1, KNL1, LAT2, LEF1, LGALS9, LIF, LNX1, MAGI3, MAP2, MAPK8IP1, MAPKAPK3, MBD2, MECP2, MFF, MMP1, MMP12, MMP9, MOGAT3, MRPL51, MSTN, MT-ATP6, MXI1, MYOC, MYOF, NAB2, NCAPG2, NCBP1, NCK2, NDUFS4, NEK3, NEUROG1, NFIB, NFKBIZ, NKAIN3, NOS2, NOX3, NR2C2, NYNRIN, OGG1, OR2M7, PABPC1, PAM16, PARP11, PAX4, PDCD4, PENK, PGS1, PHB1, PHPT1, PIK3CB, PLEKHA8, PLEKHG2, PLXNA4, PODXL, PON2, PPARA, PPM1A, PPP1R1B, PPP2R1A, PRC1, PRKCE, PRKCI, PSMB1, PSMD12, PSMD9, PTPN1, PVR, PYCARD, RALB, RBBP8, RBM10, RBM4, RBPJ, RBX1, REG3A, RELN, RHOA, RHOB, ROBO1, ROCK1, RPLP0, RPS19, RPS3, S1PR2, SCX, SEMA5A, SERPINB10, SERPINE2, SIGIRR, SIX4, SKIL, SKP1, SLC22A6, SLC30A10, SLC39A13, SMAD2, SNCA, SOX11, SOX8, SPAG8, SPAST, SPP1, SPX, SSH3, STAR, STIM2, STRADB, SUMO2, SUV39H1, TERF2, TF, TGFBR1, TGFBR2, TIPIN, TMEM108, TNFSF10, TNFSF11, TPM1, TPRN, TRAM2, TRPM1, TSC2, TSPY8, TYMS, UBE2V2, UCHL1, VCAM1, VEGFA, VPS11, WDR35, WNT1, WNT3, WNT5A, XRN1, YWHAE, ZBTB7B, ZDHHC12, ZFYVE19, ZNF207
Column: bt-30-1-98-supple2.xlsx-GO_BP-Unnamed_544

Genes (236): ACVR2B, AIFM1, AJUBA, ANK3, ANKIB1, APOD, APOE, APPL2, AR, ARG2, ARHGAP35, ARHGAP9, ARHGDIB, ARHGEF16, ARHGEF17, ARL5A, ASGR2, ATG4C, AXIN2, BAG4, BMP6, BMP8A, BNIP3, BRCA1, C5, CACNA1A, CALM3, CAMK2N1, CAPN2, CCDC66, CCL4, CCL8, CCR2, CD36, CD4, CENPW, CEP135, CHMP1A, CHRNA9, CIDEB, CLRN1, COL14A1, CYFIP2, DAZ4, DENND1A, DGAT2, EPPIN, EZR, FADD, FFAR1, FZD6, GABRQ, GAS6, GBX2, GCSH, GDAP1, GDF2, GDF9, GMFB, GPAM, GPC1, GPR3, GRB14, GRID2, GRIN2B, GRM2, GRM4, GSK3B, GSTO1, GUCY1B1, HDAC8, HIF1A, HLA-G, HMGA2, HNRNPA1, HOXA9, HSPA8, HYAL2, IFI27, IFNW1, IHH, IL6ST, ITGA1, ITGAM, ITSN1, KIT, KRT19, LATS2, LDB1, LEF1, LHX8, LMNA, LONP1, LSM1, LYNX1, MAGEC2, MAP4, MEF2C, METTL14, MFSD2A, MISO1, MLEC, MMP3, MPO, MRPL30, MSTN, MT-CO1, MT3, MYB, NAPB, NBL1, NBN, NCF2, NDUFS5, NECTIN1, NEK11, NEO1, NEXN, NF2, NFKBIA, NOTCH1, NPW, NR2F1, NRAS, NSD2, NUP133, NUP155, OPA1, OR2G6, OTUD7B, PAX5, PCYT1B, PDGFB, PDGFD, PDZK1, PFAS, PFN1, PHEX, PIGR, PIK3CA, PIK3CG, PINX1, PLCE1, PMP22, POGLUT1, PON3, PPARD, PPP3CB, PRDM1, PRDX1, PRKACA, PRKCH, PRKN, PSMD13, PYDC1, RAB7A, RAPH1, RBL2, RDX, REC8, RNF2, ROCK1, ROS1, RPS20, RPS27A, RTN4R, SCARB2, SCD5, SDC1, SELENOK, SIGIRR, SLC25A38, SLC25A45, SLC2A9, SLURP2, SLX4, SMAD3, SMTN, SMURF1, SNCA, SOD1, SOX18, SP3, SPAG9, SPANXB1, SPG11, SPG7, SPMAP2, SPSB2, SPTLC2, SRD5A3, SRF, STAT1, STC2, STIM2, SVIP, SYCP1, TAOK1, TESC, TFAP2A, TGFB1, TGFBR2, THBD, TPRN, TRA2B, TRAF3, TRAF6, TREM2, TREML4, TRPM4, TRPV4, TRUB2, TSLP, TSNAX, TTBK1, TWSG1, UBQLN4, UGT8, ULK4, UNC119, UPF1, VAMP2, VANGL2, VCX, VIM, VPS25, VPS36, WASHC5, WNK1, WNT2, WNT3A, WNT5A, XK, ZFYVE16, ZRANB2, ZYX
Column: bt-30-1-98-supple2.xlsx-GO_BP-Unnamed_545

Genes (232): ACVR1, ADAMTS2, ADAMTS9, ADIPOQ, AIMP1, ALMS1, AMPD1, ANK3, ANKH, APLN, ARF6, ARFGEF3, ARHGDIG, ARID1A, ARTN, ATG13, ATM, ATP6V1B1, AURKAIP1, B3GAT3, BLK, BMP10, BMP7, BNIP3L, BOC, BORA, BRAF, BRCA1, C5AR1, CACNA1C, CALM2, CALR, CAND1, CAV1, CCDC62, CCL23, CCL5, CCND1, CD177, CD19, CD244, CD274, CDA, CDC42, CDH22, CEP63, CHMP2A, COLEC11, CPA4, CRACR2B, CRLS1, CYP4V2, DGAT2L6, DOC2B, DOK7, EEF2K, ELMO1, ELOVL7, EXOSC4, FFAR3, FZD7, GALR3, GCG, GDF10, GDF9, GFI1, GIT1, GMFG, GNA15, GPI, GPR107, GPR15LG, GPR17, GPR4, GPRC5D, GPSM3, GRB2, GREM1, GRIN2C, GSN, H2BC12L, HLX, HMGB2, HNRNPA2B1, HOMER1, HOXA10, HSPB1, IFNG, IFT54, IGF1R, IGF2, IGF2R, IL1B, IL2, IL36RN, IL7, ISL1, ITGA3, ITGB2, KDM6A, KLHL24, KRAS, KRT31, LAMB2, LIN7C, LRIF1, LSM10, LYZL6, MAGOH, MAP6, MEIS1, MMP12, MMP25, MMP9, MPDU1, MPO, MRC1, MRPL27, MT-ATP6, MT-CO2, MT1A, MYC, MYOM1, NAP1L5, NCAM1, NCF4, NDUFS6, NECAB2, NECTIN2, NEUROD1, NFE2L1, NGFR, NME8, NOS1AP, NPFF, NPLOC4, NUDT12, OGT, OR51E2, PA2G4, PAH, PANK3, PAX4, PAX6, PDGFRA, PFKFB1, PHGDH, PIK3CD, PIK3R1, PIM1, PNP, PON1, POR, PPFIA1, PPP2R2A, PRAMEF1, PRDM16, PRKCZ, PRRX1, PSEN1, PSMB2, PSMD10, PSME1, PTEN, PTPN3, PTPN6, PYCARD, RAF1, RAPGEF1, RAPGEF2, REL, RFX2, RGS2, RNF31, RNF4, ROS1, RPS21, RS1, RXRA, SAA1, SAMM50, SCARB1, SFTPA1, SH3GL2, SHISA5, SLC1A3, SLC25A5, SLC39A4, SLC7A3, SMAD4, SNAP25, SNRNP40, SORD, SPARC, SPI1, SPTBN4, SRPK2, SS18L2, STAT3, STK36, SYT12, TADA2A, TBPL1, TESC, TFAP2B, TGFB1, TGFBR3, THBS1, TNFRSF10C, TOMM22, TRAF6, TRPV4, TSC1, TSPY1, TUG1, TYROBP, USP21, USP8, VAMP7, VASP, VDAC3, VIM, VLDLR, WDR48, WNT4, WNT5A, WNT6, YTHDF2, YWHAE, ZAP70, ZBED3, ZNF593
Column: bt-30-1-98-supple2.xlsx-GO_BP-Unnamed_546

Genes (233): ACKR3, ACTR3C, ACVR1B, ADAM9, AKAP6, AKT1S1, AMFR, APOE, ATAD1, AVP, AXIN2, BAK1, BCL10, BCL2, BCL3, BEX3, BMP8B, BMX, BRCA2, C21orf91, C3AR1, CA2, CAB39L, CACNA1D, CAMK2B, CASP3, CBL, CCL7, CCN1, CCNB1IP1, CCNB3, CD9, CEACAM1, CEP70, CHD7, CKAP2, CLEC6A, CNTN6, CPAP, CROCC, CROT, CXCL16, CXCL8, DDIT4, DDX23, DEFA1B, DMAP1, DNAJC27, DOCK4, ENTPD1, FARP2, FBXL12, FEM1A, FIS1, FSD1, FZD8, GAL3ST1, GAL3ST4, GATA2, GATA3, GCK, GDF1, GDF10, GDNF, GFPT1, GIGYF1, GNAI2, GOLPH3, GOLPH3L, GPLD1, GPR18, GRB2, GRB7, GRHPR, GRIK1, GRIN2D, GRM4, H6PD, HERC6, HMGB1, HMGCS1, HNRNPC, HOOK1, HOXA11, HSP90AA1, HSPA13, IFIT1B, IFT20, IL10, IL23A, IL6, IL7R, ILDR1, INPP5K, INTU, IRX4, IST1, ITGA3, ITGAV, ITK, KIF11, KRT1, KRT32, LAMTOR2, LATS1, LIMS1, LRP1, MACROH2A1, MAP3K13, MAP3K3, MAP9, MAPT, MCTP1, MGARP, MNAT1, MOV10, MPL, MPV17, MRPL35, MT-ATP8, MT-CYB, MT1B, MYF6, NCK1, NDN, NDUFS8, NEDD9, NEK4, NEUROD2, NIN, NIPBL, NKX2-2, NKX3-1, NMD3, NPC1, NUP43, NUSAP1, OAS2, OR10AC1, OR2V2, PACSIN3, PAM, PCYOX1, PDIA3, PELI1, PEX3, PFKFB2, PGAP1, PGF, PI4K2A, PIK3CB, PIK3CG, PIK3R2, PIN1, POC1B, POU4F2, PPP1CB, PPP1CC, PRAMEF2, PRDM14, PRKACB, PRNP, PSEN2, PSMB3, PSMD11, PSME2, PTEN, PTK2, PTPN22, PTPN6, RAB1A, RAG1, RELA, RELL2, RFX3, RHOB, RINT1, ROBO4, RPS23, RPS3, RRM2B, RTN4R, RYR2, S100A7, SELE, SERINC2, SLAMF1, SLC22A24, SLC25A5, SLC35B4, SLC50A1, SMAD7, SNCB, SORL1, SP1, SPCS2, SPIRE2, SPN, SRCIN1, STAT5A, STRN3, SUDS3, SYK, TAF1, TAOK2, TECR, TFAP4, THBS1, TKT, TM4SF1, TNFRSF10B, TNFSF11, TNFSF4, TNRC6A, TPK1, TRPV1, TSPO, TTK, TULP4, TYRO3, UGT2B28, USP28, USP30, VCL, VEGFA, WNT3, WNT7A, WNT8A, XCL1, XRN1, ZFP36L1, ZMIZ1, ZP3
Column: bt-30-1-98-supple2.xlsx-GO_BP-Unnamed_547

Genes (231): ADIPOQ, ADTRP, ANO1, APOE, APOH, AQP1, ATAD5, ATG5, ATP5IF1, ATP5MF, ATP6V1A, AURKA, B4GALT1, BAAT, BAD, BAK1, BLOC1S6, BMP4, BMPR1A, BPI, BRK1, CA7, CALM3, CAMK2D, CARD10, CATSPERG, CBLB, CBLL1, CCL1, CCL8, CCR2, CDT1, CEP57, CNOT12, CORO7, CRLF2, CSRNP1, CTDP1, CUL3, CXCL8, DCAF16, DCLK1, DDIT4, DLL4, DNAJC5, EIF2AK4, ELOVL5, ENTPD2, ENTPD5, EOMES, FBXL20, FEZF2, FFAR2, FLVCR2, FOXA1, FOXH1, FZD5, FZD9, GAB2, GALNT12, GAS6, GDF2, GDI1, GFAP, GGT1, GNAI3, GPM6B, GPR19, GPR35, GPR37, GPR37L1, GRB10, GRB7, GRIK2, GRM7, GSK3A, GYS2, HAMP, HDAC4, HEG1, HIPK2, HMGB2, HMGCLL1, HNRNPD, HOXB1, HSP90AB1, IL1B, IL21, IL36B, ILK, INS, IRF2BPL, ITGA5, ITGB1, ITPKB, KCNK13, KIFC1, KLHL22, KRT33A, LAMP3, LHX6, LRP4, MAOA, MAP2K1, MAPK1, MCM2, MED1, MEOX2, MIIP, MRC1, MRE11, MRPL18, MSN, MSTN, MSX1, MT-CO1, MT1E, MTHFR, MUC5B, NANOGP8, NCK2, NCOR1, NDN, NDUFA13, NDUFV2, NEB, NEK1, NFATC4, NKX3-1, NLRP2B, NPPC, OAS3, OR2A25, PAFAH2, PAX7, PCP4, PDE3A, PDGFRB, PFKFB3, PHF20, PHIP, PITX1, PITX3, PKD1, PKM, PLEKHN1, PPA2, PPARG, PPFIA4, PPP1R9A, PPP2R3C, PRCP, PRKACG, PRPF19, PRR16, PSMB4, PSMD12, PTEN, PTGES2, PTGS2, QKI, RAB26, RAB5A, RDH8, RECQL, RELB, RFX4, RHO, RHOH, RHOT1, RHOU, RPS24, RPS27A, RUNX1, SAG, SALL1, SDC4, SELP, SETDB1, SHANK3, SHB, SLC2A3, SLC30A1, SLC39A5, SLC9A1, SMAD1, SMC3, SNCA, SOX2, SPATA31A3, SPR, SPTA1, SRC, STAT1, STAT5B, STK3, SYT4, TAF5, TBPL1, TBX20, TEKT2, TFDP1, THEMIS, THY1, TIMP1, TLL2, TLR7, TM7SF3, TNFRSF10A, TNFRSF14, TNFSF8, TOMM20, TOMM7, TREM2, TRPV5, TSPO, UBB, UBE2J1, UVSSA, VCP, VEGFA, VIL1, VPS33A, WNT1, WNT10B, WNT5A, WNT7B, XCR1, ZBTB7B, ZFHX3, ZMIZ1
Column: bt-30-1-98-supple2.xlsx-GO_BP-Unnamed_548

Paper: PMC8724844 (part 107 of 138)
